Paper: PMC11077001
Gene lists read by software from the paper's tables and supplementary files (Rummagene). Names were converted to human gene symbols, whatever the organism studied; row order is not kept.

Column: MOL2-18-1209-s001.xlsx-S_Table_5A-JAK_STAT_Signaling
Genes (22): AKT1, AKT3, FGFR1, FLT1, HGF, IL15RA, KRAS, MAP2K4, MAPK9, MTOR, NGFR, PDGFB, PIAS1, PIK3C2B, PIK3CB, PTPN6, RAF1, RAP1B, RELA, SOS1, STAT3, VEGFA

Column: MOL2-18-1209-s001.xlsx-S_Table_5B-S_Table_5B
Genes (12): ALDOC, ENO1, ENO2, FBP1, GAPDH, GPI, HIF1A, PFKM, PFKP, PGK1, PKM, TPI1

Column: MOL2-18-1209-s001.xlsx-S_Table_5C-S_Table_5C
Genes (22): AKT1, AKT3, ATF4, FCGR2B, KRAS, MAP2K4, MAP2K6, MAP2K7, MAP3K2, MAP3K8, MAPK9, MTOR, NFATC1, PIK3C2B, PIK3CB, POU2F2, PTPN6, RAF1, RAP1B, RELA, SOS1, VAV1

Column: MOL2-18-1209-s001.xlsx-S_Table_5D-S_Table_5D
Genes (20): AKT1, AKT3, CD28, ITGB2, KRAS, MAP2K4, MAP2K6, MAP2K7, MTOR, NFATC1, PIK3C2B, PIK3CB, PLCG1, PTPN6, RAF1, RAP1B, RELA, RPTOR, SOS1, VAV1

Column: MOL2-18-1209-s001.xlsx-S_Table_5E-S_Table_5E
Genes (20): AKT1, AKT3, COL1A1, HSPA8, HSPA9, KRAS, MAP3K2, MAP3K8, MTOR, MYD88, NFATC1, PIK3C2B, PIK3CB, PLCG1, PTPN6, RAF1, RAP1B, RELA, SOS1, VAV1

Column: MOL2-18-1209-s001.xlsx-S_Table_5F-S_Table_5F
Genes (19): AKT1, AKT3, IFNGR1, KRAS, LEP, MAP2K4, MAP2K6, MAP2K7, MAPK9, NGFR, PIK3C2B, PIK3CB, RAF1, RAP1B, RELA, RHOH, SOS1, STAT3, TNFRSF1A

Column: MOL2-18-1209-s001.xlsx-S_Table_5G-S_Table_5G
Genes (17): BCL2L1, CDH1, COL23A1, IKBKB, ITGB2, KRAS, LTF, MAP2K6, MPO, MRAS, NLRP3, PADI4, PIK3CB, PLCB2, RAF1, RND1, YES1
